Paper: PMC9127204
Gene lists read by software from the paper's tables and supplementary files (Rummagene). Names were converted to human gene symbols, whatever the organism studied; row order is not kept.

Column: DataSheet3.docx-1-Gene_symbol
Caption: Click here for additional data file
Genes (112): MACROH2A2 EEF1D DPYSL5 SLC25A13 REXO2 FASTKD2 APOL3 INA NUFIP2 CRABP1 ERI1 AFAP1 SRSF12 SYNPO2 ALDH2 ADAMTS1 FSCN1 PRAF2 MAP2 SNAP25 SCG2 LPCAT2 RSRC2 TAGLN3 AEBP1 ADAM22 PCNP VGF BNIP3 MAB21L1 DPYSL2 MAP1B GSK3B TGFB1 LYN QPRT MTCL3 KIF5C MAP2K6 RTL1 NES GREM1 FERMT3 NCAM2 COMP PHOX2A HSDL1 RBP1 YBX3 ATL1 MICAL1 UBE2C EFEMP1 CAVIN1 CRMP1 SRFBP1 TBC1D5 MFN1 PAWR ATP7A DCX NEFL ICAM1 INPP4A G3BP1 CCN2 DDAH1 FUS GAP43 COL5A1 NEFM PDXP SERPINB1 CACNA2D2 TES ZKSCAN1 CDK5 ALDOC LAMP1 QNG1 PRKAR2B SV2A CHGB DPYSL3 CHURC1 SRSF4 GDAP1 RSU1 HEBP2 CLEC3B RO60 STXBP1 ENO2 CKB DNAJB11 IMPA1 SFXN3 WBP4 ASAP2 UBAP2L CTSB CCDC80 ELAVL4 DNM1 RAB3D RUFY3 CPT1A RBMX GDI1 COL6A1 DNMT3A CDK6
